Gene lists read by software from the paper's tables and supplementary files (Rummagene). Names were converted to human gene symbols, whatever the organism studied; row order is not kept.

Genes (5): AURKA, FGFR1, MYBL2, RAB11FIP1, ZNF217
Column: 1471-2407-6-245.nxml--Gene_regions
Caption: Among the informative cases, the frequency of amplification was **2**  8p12 and 20q13 subregional amplification frequenciesRAB11FIP1FGFR1MYBL2ZNF217AURKA

Paper: PMC1626089
